Paper: PMC7328278
Gene lists read by software from the paper's tables and supplementary files (Rummagene). Names were converted to human gene symbols, whatever the organism studied; row order is not kept.

Column: 40035_2020_203_MOESM8_ESM.docx-4-Gene
Caption: amplified by PCR from NSC-34 cDNA (forward primer, 5′-CCGCTAGCATGAGCACCAGCAGCCACGC-3′ and reverse primer, 5′-CCACCGGTCTGCAGCAGTGGTGACTGAC-3′) Table S**1**  Additional file 8: Table S1 Mouse primer sequences that are used for cloning of 3’UTR of Hif1α, Rarb and Mctp1, miR-18b, miR-206, GFP-Rarb and mCherry-Mctp1. Table S2 Mouse primer sequences that are used for reverse transcriptase PCR (RT-PCR). Table S3 Mouse primer sequences that are used for quantitative reverse transcription PCR (RT-qPCR). Table S4 Human primer sequences that are used for quantitative reverse transcription PCR (RT-qPCR). Table S5 Human primer sequences that are used for reverse transcriptase PCR (RT-PCR). Table S6 Human spinal cord and blood samples
Genes (8): CRIPTO, DNMT1, FGF4, GAL, GAPDH, TERT, UTF1, ZFP42
